Gene lists read by software from the paper's tables and supplementary files (Rummagene). Names were converted to human gene symbols, whatever the organism studied; row order is not kept.

Genes (7): IL6, TP53, GAPDH, AKT1, TNF, BCL2L1, ATM
Column: IDRD_28_1879313.nxml--Name
Caption: ability. The binding energies of the matrine with various core targets are shown in **Table 3**  The binding energy of the matrine with various core targetsAKT1TP53TNFIL6BCL2L1ATM

Genes (6): ATM, TNF, BCL2L1, AKT1, IL6, TP53
Column: IDRD_28_1879313.nxml--Core_target
Caption: ability. The binding energies of the matrine with various core targets are shown in **Table 3**  The binding energy of the matrine with various core targetsAKT1TP53TNFIL6BCL2L1ATM

Paper: PMC8735880
